Paper: PMC3558725
Gene lists read by software from the paper's tables and supplementary files (Rummagene). Names were converted to human gene symbols, whatever the organism studied; row order is not kept.

Column: fgene-04-00007.nxml--Gene
Caption: Table **2**  Genes and single nucleotide polymorphisms (SNPs) in the heme iron metabolic pathway on the Affymetrix 6.0 array that passed quality controlACO1ALADALAS1BLVRABLVRBCPCPOXFECHFTH1HAMPHFEHFE2HMBSHMOX1HMOX2IL6IL6RIREB2SLC11A2SLC25A37SLC40A1SMAD4STAT3STEAP3TFTFR2TFRCURODUROS
Genes (29): ACO1, ALAD, ALAS1, BLVRA, BLVRB, CP, CPOX, FECH, FTH1, HAMP, HFE, HJV, HMBS, HMOX1, HMOX2, IL6, IL6R, IREB2, SLC11A2, SLC25A37, SLC40A1, SMAD4, STAT3, STEAP3, TF, TFR2, TFRC, UROD, UROS
